Gene lists read by software from the paper's tables and supplementary files (Rummagene). Names were converted to human gene symbols, whatever the organism studied; row order is not kept.

Genes (12): EXD2, FIS1, MARCHF5, MAVS, MFN2, MTCH1, MTCH2, MTX2, OCIAD1, RHOT2, RMDN3, SLC25A46
Column: pbio.3003616.s007.docx-0-Human_Protein

Paper: PMC12829841
